Paper: PMC12103094
Gene lists read by software from the paper's tables and supplementary files (Rummagene). Names were converted to human gene symbols, whatever the organism studied; row order is not kept.

Column: mmc1.pdf-1-NGS_2013-
Genes (14): ACTA1 ACTC1 ACTN2 ANKRD1 CALM3 CALR3 CAV3 COX15 CSRP3 DTNA FHL1 FXN GAA GLA

Column: mmc1.pdf-1-NGS_2016-
Genes (13): ACTA1 ACTC1 ACTN2 ALMS1 BRAF CALR3 CAV3 CSRP3 DES FHL1 FXN GAA GLA

Column: mmc1.pdf-1-NGS_2021-
Genes (7): ACTC1 ACTN2 CSRP3 DES FHL1 FXN GLA

Column: mmc1.pdf-2-Unnamed_2
Genes (11): LAMP2 MYBPC3 MYH7 MYL2 MYL3 PRKAG2 TNNC1 TNNI3 TNNT2 TPM1 TTR
